Paper: PMC5719501
Source: Rummagene, which extracts columns of genes from supplementary tables. Genes are given as human symbols even where the study used another organism, and not in the table's order.

Column: v1.xml-Table_3-M1_genes
Genes (6): APOL1 ASPHD2 CCL19 CLEC4D NOD2 XAF1

Column: v1.xml-Table_3-M2_genes
Genes (7): ALOX15 CCL26 CLEC4G CTNNAL1 PLCB1 RAMP1 WNT5B

Column: v1.xml-Table_4-Gene
Genes (9): ALOX15 ASPHD2 CCL19 CCL26 CLEC4G PLCB1 RAMP1 WNT5B XAF1
